Paper: PMC9800604 (part 2 of 9)
Gene lists read by software from the paper's tables and supplementary files (Rummagene). Names were converted to human gene symbols, whatever the organism studied; row order is not kept.

Column: Table_2.xlsx-DEGs_CD8__TCM-CD8_central_memory_T_cells
Genes (2194): A1BG, AAK1, ABCF1, ABHD14B, ABI1, ABLIM1, ABRACL, ACAA2, ACADVL, ACAP1, ACAP2, ACIN1, ACO2, ACP1, ACTB, ACTG1, ACTN4, ACTR1B, ACTR2, ACTR3, ADAM8, ADAR, ADD3, ADGRE5, ADH5, ADIPOR1, ADRM1, ADSL, ADSS2, AHNAK, AHSA1, AIMP1, AIP, AKAP13, AKAP9, AKIRIN1, AKNA, AKR1A1, AKR1B1, AKR7A2, ALDH9A1, ALDOA, ALKBH5, ALKBH7, ALOX5AP, AMZ2, ANAPC11, ANAPC16, ANAPC5, ANKHD1, ANKRD12, ANKRD44, ANP32A, ANP32B, ANP32E, ANTKMT, ANXA1, ANXA11, ANXA2, ANXA2R, ANXA5, ANXA6, ANXA7, AP1G2, AP1M1, AP1S2, AP2M1, AP2S1, AP3S1, APBB1IP, APEH, APEX1, APH1A, APMAP, APOBEC3C, APOBEC3G, APOL6, APRT, AQP3, ARF1, ARF3, ARF4, ARF5, ARF6, ARFGAP3, ARGLU1, ARHGAP15, ARHGAP25, ARHGAP30, ARHGAP4, ARHGAP45, ARHGAP9, ARHGDIA, ARHGDIB, ARHGEF1, ARHGEF6, ARID4A, ARID4B, ARID5B, ARIH2, ARL2, ARL2BP, ARL4C, ARL5A, ARL6IP1, ARL6IP4, ARL6IP5, ARLN, ARPC1A, ARPC1B, ARPC2, ARPC3, ARPC4, ARPC5, ARPC5L, ARRB2, ARRDC1, ASF1A, ASH1L, ATF6B, ATF7IP, ATG3, ATIC, ATM, ATOX1, ATP1A1, ATP2B1, ATP2B4, ATP5F1A, ATP5F1B, ATP5F1C, ATP5F1D, ATP5F1E, ATP5IF1, ATP5MC1, ATP5MC2, ATP5MC3, ATP5ME, ATP5MF, ATP5MG, ATP5MJ, ATP5MK, ATP5PB, ATP5PD, ATP5PF, ATP5PO, ATP6AP1, ATP6AP2, ATP6V0B, ATP6V0C, ATP6V0E1, ATP6V0E2, ATP6V1F, ATP6V1G1, ATRAID, ATRX, ATXN10, ATXN7L3B, AUP1, AURKAIP1, B2M, BABAM1, BACC1, BAG1, BAG6, BANF1, BAX, BAZ1A, BAZ1B, BAZ2A, BBLN, BBX, BCAP31, BCAS2, BCCIP, BCL11B, BCL2, BCL7B, BCLAF1, BDP1, BECN1, BIN1, BIN2, BIRC3, BLOC1S1, BLOC1S4, BNIP2, BPTF, BRD2, BRK1, BRMS1, BRWD1, BSG, BST2, BTF3, BTF3L4, BTG1, BTG2, BTN3A2, BUB3, BUD23, BUD31, BZW1, C11orf58, C12orf57, C12orf75, C16orf54, C18orf32, C19orf53, C1D, C1QBP, C1orf162, C22orf39, C9orf78, CA5B, CABIN1, CACYBP, CALCOCO2, CALHM2, CALM1, CALM2, CALM3, CALR, CAMK4, CAMLG, CANX, CAP1, CAPG, CAPN1, CAPN2, CAPRIN1, CAPZA1, CAPZA2, CAPZB, CARD16, CARD8, CASP1, CASP4, CASP8, CAST, CBR1, CBX3, CCAR1, CCDC107, CCDC12, CCDC124, CCDC167, CCDC174, CCDC25, CCDC59, CCDC69, CCDC85B, CCL5, CCND2, CCND3, CCNDBP1, CCNG1, CCNI, CCNK, CCNL1, CCNL2, CCR7, CCS, CCSER2, CCT2, CCT3, CCT4, CCT5, CCT6A, CCT7, CCT8, CD164, CD2, CD247, CD27, CD28, CD37, CD3D, CD3E, CD3G, CD44, CD46, CD47, CD48, CD5, CD52, CD53, CD55, CD58, CD6, CD63, CD69, CD7, CD74, CD82, CD8A, CD8B, CD96, CD99, CDC123, CDC25B, CDC26, CDC37, CDC40, CDC42, CDC42EP3, CDC42SE1, CDC42SE2, CDK11A, CDK2AP2, CDK5RAP3, CDKN1B, CEACAM21, CEBPZ, CELF2, CENPC, CEP57, CFAP36, CFAP97, CFL1, CFLAR, CGGBP1, CHCHD10, CHCHD2, CHD1, CHD2, CHD3, CHD9, CHMP2A, CHMP3, CHMP4A, CHST12, CHURC1, CIAO1, CIAO2A, CIAO2B, CIB1, CIRBP, CIRSR, CISH, CITED2, CKLF, CLDND1, CLEC2B, CLEC2D, CLIC1, CLINT1, CLNS1A, CLPP, CLTA, CLTB, CMPK1, CMTM3, CMTM6, CMTM7, CNBP, CNIH1, CNN2, CNOT2, CNOT7, CNOT8, CNPPD1, CNPY2, CNPY3, COA6, COMMD2, COMMD6, COMMD7, COPB1, COPB2, COPE, COPS2, COPS3, COPS5, COPS6, COPS9, COPZ1, CORO1A, CORO1B, CORO7, COTL1, COX14, COX16, COX17, COX4I1, COX5A, COX5B, COX6A1, COX6B1, COX6C, COX7A2, COX7A2L, COX7B, COX7C, COX8A, COXFA4, CPNE1, CPNE3, CRBN, CRIP1, CRIP2, CRLF3, CRTAP, CS, CSDE1, CSK, CSNK1A1, CSNK2B, CST7, CSTB, CTSA, CTSC, CTSD, CTSS, CTSW, CUTA, CWC15, CWC25, CXCR3, CXCR4, CYB561D2, CYB5R3, CYBA, CYBC1, CYC1, CYCS, CYFIP2, CYLD, CYRIB, CYTH1, CYTIP, CZIB, DAD1, DAP3, DARS1, DAXX, DAZAP2, DBI, DBNL, DCAF7, DCK, DCTN1, DCTN2, DCTN3, DCXR, DDB1, DDIT4, DDOST, DDRGK1, DDT, DDX17, DDX18, DDX21, DDX24, DDX27, DDX39A, DDX39B, DDX3X, DDX46, DDX5, DDX54, DDX6, DECR1, DEDD2, DEF6, DEGS1, DEK, DENND1C, DENND2D, DENR, DERL1, DERL2, DGCR6L, DGKA, DGUOK, DHPS, DHRS4, DHRS7, DIAPH1, DMAC1, DNAJA1, DNAJA2, DNAJB1, DNAJB14, DNAJB6, DNAJC15, DNAJC19, DNAJC2, DNAJC3, DNAJC4, DNAJC7, DNAJC8, DNMT1, DNPH1, DNTTIP2, DOCK10, DOCK8, DOK2, DPM3, DPP7, DPY30, DR1, DRAP1, DSTN, DUSP1, DUSP2, DUSP23, DUT, DYNC1H1, DYNLL1, DYNLT1, DYNLT3, EAPP, EBPL, ECH1, ECHS1, EDF1, EEF1A1, EEF1B2, EEF1D, EEF1G, EEF2, EEIG1, EFCAB14, EGLN2, EHD1, EID1, EIF1, EIF1AX, EIF1B, EIF2A, EIF2AK1, EIF2B1, EIF2S2, EIF2S3, EIF3A, EIF3D, EIF3E, EIF3F, EIF3G, EIF3H, EIF3I, EIF3J, EIF3K, EIF3L, EIF3M, EIF4A1, EIF4A2, EIF4A3, EIF4B, EIF4E2, EIF4EBP2, EIF4G1, EIF4G2, EIF4H, EIF5, EIF5A, EIF5B, EIF6, ELAVL1, ELF1, ELOB, ELOC, ELOVL1, ELOVL5, EMB, EMC10, EMC3, EMC4, EMC6, EMC7, EMD, EML4, EMP3, ENO1, ENSA, ENY2, EPB41, EPC1, EPN1, EPRS1, EPS15, ERAP2, ERCC5, ERGIC2, ERGIC3, ERH, ERICH1, ERLEC1, ERP29, ERP44, ERVK3-1, ESD, ESYT1, ETFA, ETFB, ETHE1, ETS1, EVI2B, EVL, EWSR1, EZR, FAAP20, FAM107B, FAM133B, FAM13B, FAM162A, FAM174C, FAM177A1, FAM204A, FAM32A, FAS, FAU, FBL, FBXL5, FBXO21, FBXO7, FBXW5, FCMR, FDFT1, FDPS, FDX1, FERMT3, FGD3, FGFR1OP2, FIBP, FIP1L1, FIS1, FKBP11, FKBP1A, FKBP3, FKBP5, FKBP8, FLI1, FLII, FLNA, FLOT1, FLOT2, FLT3LG, FNBP1, FNBP4, FNTA, FOS, FOXN3, FOXP1, FRG1, FRYL, FTH1, FTL, FUNDC2, FUS, FUT7, FXR1, FXYD5, FXYD7, FYB1, FYN, FYRD1, FYTTD1, G3BP1, G3BP2, GABARAP, GABARAPL2, GADD45B, GADD45GIP1, GALT, GAPDH, GATA3, GBP1, GBP2, GBP5, GCC2, GDI1, GDI2, GET3, GGNBP2, GHITM, GID8, GIMAP1, GIMAP2, GIMAP4, GIMAP5, GIMAP6, GIMAP7, GIT2, GLG1, GLIPR1, GLIPR2, GLOD4, GLRX, GLUD1, GLUL, GMFG, GNAI2, GNAI3, GNAS, GNB2, GNG10, GNG2, GNG5, GNPTG, GOLGA4, GOLGA7, GOLPH3, GORASP2, GPATCH8, GPBP1, GPI, GPR108, GPR171, GPR183, GPS1, GPS2, GPSM3, GPX4, GRAP2, GRB2, GRK6, GRSF1, GSDMD, GSTK1, GSTO1, GSTP1, GTF2A2, GTF2B, GTF2F1, GTF3A, GTF3C6, GUK1, GYG1, GYPC, GZMA, GZMK, GZMM, H1-10, H1-3, H1-4, H2AJ, H2AZ1, H2AZ2, H3-3A, H3-3B, H4C3, HACD4, HADHA, HAX1, HCLS1, HCST, HDAC1, HDAC2, HDDC2, HDLBP, HECTD1, HERPUD1, HERPUD2, HIF1A, HIGD2A, HIKESHI, HINT1, HINT2, HK1, HLA-A, HLA-B, HLA-C, HLA-DPA1, HLA-DPB1, HLA-DQB1, HLA-DRB1, HLA-DRB5, HLA-E, HLA-F, HM13, HMGA1, HMGB1, HMGB2, HMGN1, HMGN2, HMGN3, HMGN4, HMOX2, HNRNPA0, HNRNPA1, HNRNPA2B1, HNRNPA3, HNRNPC, HNRNPDL, HNRNPF, HNRNPH1, HNRNPH2, HNRNPH3, HNRNPK, HNRNPM, HNRNPR, HNRNPU, HNRNPUL1, HOPX, HP1BP3, HPCAL1, HPRT1, HPS1, HSD17B10, HSD17B11, HSF1, HSP90AA1, HSP90AB1, HSP90B1, HSPA5, HSPA8, HSPA9, HSPB1, HSPD1, HSPE1, HTATIP2, HTATSF1, IAH1, IBTK, ICAM2, ICAM3, ID2, IDH2, IDH3G, IDS, IER2, IER3IP1, IFI16, IFI27L2, IFITM1, IFITM2, IFITM3, IFNAR2, IGBP1, IGFLR1, IGSF8, IK, IKZF1, IKZF3, IL10RA, IL16, IL27RA, IL2RG, IL32, IL7R, ILF2, ILF3, ILK, IMMT, IMP3, IMPDH2, INO80E, INPP4B, INTS10, INTS11, IQGAP1, IRF1, IRF2, IRF3, IRF9, ISCA1, ISCU, ISG15, ISG20, ISY1, ITGA4, ITGAL, ITGB1, ITGB1BP1, ITGB2, ITGB7, ITK, ITM2A, ITM2B, ITSN2, JAK1, JAK3, JMJD1C, JPT1, JTB, JUN, JUNB, KCNA3, KCNAB2, KDELR1, KDELR2, KDM5A, KDSR, KGD4, KHDRBS1, KIF2A, KIF5B, KLF2, KLF3, KLF6, KLHDC2, KLRC4, KLRD1, KLRG1, KLRK1, KMT2A, KMT2C, KMT2E, KPNB1, KRAS, KRCC1, KRT1, KRT10, KRTCAP2, KTN1, KXD1, LAGE3, LAMP1, LAMTOR1, LAMTOR2, LAMTOR4, LAMTOR5, LAPTM4A, LAPTM5, LARS1, LASP1, LAT, LBH, LBR, LCK, LCP1, LCP2, LDHA, LDHB, LDLRAP1, LEF1, LEPROTL1, LETMD1, LGALS1, LIMD2, LIME1, LIPA, LITAF, LIX1L, LMAN1, LMAN2, LMBRD1, LMF2, LNPEP, LPAR6, LPIN2, LPXN, LRP10, LRPAP1, LRRFIP1, LSM10, LSM14A, LSM2, LSM3, LSM4, LSM5, LSM6, LSM7, LSM8, LSP1, LTA4H, LTAP1, LTB, LUC7L2, LUC7L3, LY6E, LY9, LYAR, LYPLA1, LYPLA2, LYSMD2, M6PR, MACF1, MACROH2A1, MAD1L1, MAF1, MAGED2, MAGOH, MAL, MAN2B1, MANF, MAP1LC3B, MAP4, MAP4K1, MAPK1IP1L, MARCHF7, MAT2B, MATK, MAX, MBNL1, MBP, MCL1, MCRS1, MCTS1, MCUB, MDH1, MDH2, MEA1, MEAF6, MED10, MED15, MED4, MESD, METAP2, METTL23, METTL26, METTL5, METTL9, MFF, MFNG, MGAT1, MGAT2, MGAT4A, MGST3, MIA3, MICOS10, MICOS13, MID1IP1, MIEN1, MIER1, MIF, MITD1, MKRN1, MLF2, MMADHC, MMGT1, MOB1A, MOB2, MOB3A, MORF4L1, MPC2, MPG, MPHOSPH8, MRFAP1, MRFAP1L1, MRPL11, MRPL14, MRPL16, MRPL18, MRPL20, MRPL3, MRPL33, MRPL34, MRPL38, MRPL4, MRPL41, MRPL43, MRPL51, MRPL52, MRPL54, MRPL57, MRPL9, MRPS12, MRPS15, MRPS16, MRPS18B, MRPS18C, MRPS21, MRPS24, MRPS26, MRPS31, MRPS33, MRPS34, MRPS35, MRPS5, MRPS6, MRPS7, MSN, MT-ATP6, MT-ATP8, MT-CO1, MT-CO2, MT-CO3, MT-CYB, MT-ND1, MT-ND2, MT-ND3, MT-ND4, MT-ND4L, MT-ND5, MT-ND6, MT1F, MT1X, MT2A, MTA2, MTCH1, MTDH, MTG1, MTIF3, MTLN, MTMR14, MTPN, MTRFR, MVP, MYADM, MYC, MYCBP, MYCBP2, MYDGF, MYH9, MYL12A, MYL12B, MYL6, MYO1F, MYO1G, MZT2A, MZT2B, N4BP2L2, NAA20, NAA38, NAAA, NACA, NAP1L1, NAP1L4, NAPA, NAXE, NBDY, NBEAL1, NBPF15, NCBP2, NCBP2AS2, NCKAP1L, NCOA7, NCOR1, NCOR2, NCR3, NDE1, NDFIP1, NDUFA1, NDUFA10, NDUFA11, NDUFA12, NDUFA13, NDUFA2, NDUFA3, NDUFA5, NDUFA6, NDUFA7, NDUFAB1, NDUFAF3, NDUFAF8, NDUFB1, NDUFB10, NDUFB11, NDUFB2, NDUFB3, NDUFB4, NDUFB5, NDUFB6, NDUFB7, NDUFB8, NDUFB9, NDUFC1, NDUFC2, NDUFS2, NDUFS3, NDUFS5, NDUFS6, NDUFS7, NDUFS8, NDUFV1, NDUFV2, NECAP2, NEDD8, NELL2, NEMF, NFATC2, NFATC3, NFKBIA, NHERF1, NHP2, NIBAN1, NICOL1, NIFK, NINJ1, NIPBL, NKG7, NKTR, NME2, NME3, NMRK1, NOL7, NONO, NOP10, NOP53, NOP58, NOSIP, NPC2, NPDC1, NPEPPS, NPM1, NR1H2, NR3C1, NRBP1, NRDC, NSA2, NSD3, NSG1, NSMCE1, NT5C, NUB1, NUCB1, NUCB2, NUCKS1, NUCLEOLIN, NUDC, NUDCD2, NUDT16L1, NUDT21, NUDT5, NUMA1, NUTF2, OAZ1, OCIAD1, OCIAD2, ODF2L, OFD1, OGA, OGFR, OGT, OLA1, OPTN, ORAI1, ORMDL1, ORMDL3, OS9, OSBPL8, OST4, OSTC, OSTF1, OTUB1, OXA1L, OXLD1, OXNAD1, P2RY8, P4HB, PA2G4, PABPC1, PABPC4, PAFAH1B1, PAG1, PAIP2, PAK2, PAPOLA, PARK7, PARP1, PARP8, PARVG, PASK, PAXX, PBXIP1, PCBP1, PCBP2, PCED1B, PCGF5, PCIF1, PCM1, PCMT1, PCMTD1, PCNP, PCSK7, PDAP1, PDCD10, PDCD2, PDCD4, PDCD5, PDCD6, PDCD6IP, PDIA3, PDIA4, PDIA6, PDLIM2, PEBP1, PET100, PEX16, PFDN1, PFDN2, PFDN4, PFDN5, PFKL, PFN1, PGAM1, PGK1, PGLS, PHAX, PHB1, PHB2, PHF1, PHF11, PHF20, PHF3, PHF5A, PHIP, PHPT1, PI16, PIGC, PIH1D1, PIK3CD, PIK3IP1, PIK3R1, PIM1, PIM2, PIN1, PIN4, PITHD1, PKM, PLAAT4, PLCG1, PLD3, PLEKHJ1, PLP2, PLSCR3, PMPCB, PNISR, PNKD, PNN, PNP, PNPLA2, PNRC1, PNRC2, POLD4, POLE3, POLE4, POLR1D, POLR1H, POLR2B, POLR2C, POLR2E, POLR2F, POLR2G, POLR2I, POLR2J, POLR2K, POLR2L, POLR3GL, POMP, POP5, PPA1, PPCS, PPDPF, PPHLN1, PPIA, PPIB, PPIG, PPIH, PPM1G, PPM1K, PPM1M, PPP1CA, PPP1CB, PPP1CC, PPP1R11, PPP1R12A, PPP1R15A, PPP1R18, PPP1R2, PPP1R7, PPP2CA, PPP2R1A, PPP2R5C, PPP3CC, PPP4C, PPP4R2, PPP4R3B, PPP6C, PPT1, PQBP1, PRDX1, PRDX2, PRDX3, PRDX5, PRDX6, PRELID1, PRELID3B, PRF1, PRKACB, PRKAR1A, PRKCB, PRKCH, PRKCQ, PRKCSH, PRKDC, PRMT1, PRMT2, PRNP, PRP4K, PRPF19, PRPF31, PRPF38B, PRPF40A, PRPF6, PRPF8, PRPS1, PRR13, PRRC2B, PRRC2C, PSAP, PSENEN, PSIP1, PSMA1, PSMA2, PSMA3, PSMA4, PSMA5, PSMA6, PSMA7, PSMB1, PSMB10, PSMB2, PSMB3, PSMB4, PSMB6, PSMB8, PSMB9, PSMC1, PSMC2, PSMC3, PSMC4, PSMC5, PSMC6, PSMD11, PSMD13, PSMD2, PSMD4, PSMD6, PSMD7, PSMD8, PSMD9, PSME1, PSME2, PSMF1, PSMG2, PSTPIP1, PTBP1, PTBP3, PTDSS1, PTGER2, PTGES3, PTK2B, PTMA, PTOV1, PTP4A2, PTPN1, PTPN2, PTPN4, PTPN6, PTPN7, PTPRC, PTPRCAP, PUF60, PWP1, PXN, PYCARD, PYCR2, PYURF, QTRT1, R3HDM4, RAB10, RAB11A, RAB11B, RAB14, RAB1B, RAB29, RAB2A, RAB4A, RAB5B, RAB5C, RAB5IF, RAB6A, RAB7A, RAB8A, RABAC1, RABGAP1L, RAC1, RAC2, RACK1, RAD21, RAD23A, RALA, RALY, RAN, RANBP1, RAP1A, RAP1B, RASA3, RASAL3, RASGRP2, RASSF1, RASSF5, RBBP4, RBBP7, RBCK1, RBIS, RBL2, RBM17, RBM22, RBM25, RBM3, RBM39, RBM4, RBM42, RBM6, RBM8A, RBMS1, RBMX, RBX1, RCAN3, RCN2, RCSD1, RECQL, REEP5, RELA, RER1, RESF1, REST, REX1BD, REXO2, RFC1, RGCC, RGS10, RGS14, RGS19, RHEB, RHOA, RHOF, RHOG, RHOH, RHOT2, RIN3, RIOK3, RIPOR2, RNASEH2B, RNASEH2C, RNASEK, RNASET2, RNF10, RNF11, RNF114, RNF125, RNF126, RNF149, RNF166, RNF167, RNF181, RNF213, RNF214, RNF216, RNF44, RNF5, RNF7, RNH1, RNMT, RNPS1, RO60, ROCK1, ROMO1, RORA, RPA1, RPA2, RPL10, RPL10A, RPL11, RPL12, RPL13, RPL13A, RPL14, RPL15, RPL17, RPL18, RPL18A, RPL19, RPL21, RPL22, RPL22L1, RPL23, RPL23A, RPL24, RPL26, RPL27, RPL27A, RPL28, RPL29, RPL3, RPL30, RPL31, RPL32, RPL34, RPL35, RPL35A, RPL36, RPL36A, RPL36AL, RPL37, RPL37A, RPL38, RPL39, RPL4, RPL41, RPL5, RPL6, RPL7, RPL7A, RPL7L1, RPL8, RPL9, RPLP0, RPLP1, RPLP2, RPN1, RPN2, RPS10, RPS11, RPS12, RPS13, RPS14, RPS15, RPS15A, RPS16, RPS17, RPS18, RPS19, RPS19BP1, RPS2, RPS20, RPS21, RPS23, RPS24, RPS25, RPS26, RPS27, RPS27A, RPS27L, RPS28, RPS29, RPS3, RPS3A, RPS4X, RPS4Y1, RPS5, RPS6, RPS6KA1, RPS7, RPS8, RPS9, RPSA, RRAGA, RRP1B, RRP7A, RSBN1, RSBN1L, RSF1, RSL1D1, RSL24D1, RSRC1, RSRC2, RSRP1, RSU1, RTCB, RTF1, RTF2, RTN3, RTN4, RTRAF, RWDD1, S100A10, S100A11, S100A4, S100A6, S1PR1, S1PR4, SAFB, SAFB2, SAMD3, SAMHD1, SAP18, SARAF, SASH3, SAT1, SAT2, SATB1, SBDS, SCAF11, SCAMP2, SCAMP3, SCAND1, SCML4, SCP2, SDAD1, SDCBP, SDF2L1, SDF4, SDHA, SDHAF2, SDHB, SDHC, SDHD, SEC11A, SEC11C, SEC13, SEC31A, SEC61A1, SEC61B, SEC61G, SEC62, SECISBP2, SELENOF, SELENOH, SELENOK, SELENOM, SELENOS, SELENOT, SELENOW, SELL, SELPLG, SEM1, SEMA4D, SENP6, SEPTIN1, SEPTIN2, SEPTIN6, SEPTIN7, SEPTIN9, SERBP1, SERF2, SERINC1, SERINC3, SERP1, SERPINB1, SET, SETX, SF1, SF3A1, SF3A2, SF3A3, SF3B1, SF3B2, SF3B4, SF3B5, SF3B6, SFPQ, SFXN1, SGF29, SH2D2A, SH3BGRL, SH3BGRL3, SH3BP1, SH3BP5, SH3GLB1, SH3KBP1, SH3YL1, SHFL, SHISA5, SHKBP1, SHMT2, SIGIRR, SINHCAF, SIRPG, SIT1, SIVA1, SKAP1, SKP1, SLBP, SLC25A3, SLC25A38, SLC25A39, SLC25A5, SLC25A6, SLC2A3, SLC38A1, SLC3A2, SLC44A2, SLC66A3, SLC75A1, SLFN5, SLIRP, SLTM, SMAP1, SMAP2, SMARCA5, SMARCC2, SMARCE1, SMC1A, SMCHD1, SMDT1, SMG1, SMIM12, SMIM26, SMU1, SND1, SNRNP200, SNRNP40, SNRNP70, SNRPA, SNRPA1, SNRPB, SNRPB2, SNRPC, SNRPD1, SNRPD2, SNRPE, SNRPF, SNRPG, SNRPN, SNU13, SNW1, SNX17, SNX20, SNX3, SNX6, SOD1, SOD2, SON, SORL1, SP100, SP110, SP140L, SPAG7, SPCS1, SPCS2, SPCS3, SPG21, SPINT2, SPN, SPOCK2, SPOP, SPRYD3, SPSB3, SPTAN1, SQSTM1, SRGN, SRI, SRP14, SRP19, SRP72, SRP9, SRPK1, SRPK2, SRPRA, SRRM1, SRRM2, SRSF1, SRSF10, SRSF11, SRSF2, SRSF3, SRSF4, SRSF5, SRSF7, SRSF8, SRSF9, SS18L2, SSB, SSBP1, SSNA1, SSR1, SSR2, SSR3, SSR4, SSRP1, SSU72, ST13, ST3GAL1, STAG2, STARD7, STAT1, STAT3, STAT4, STAT5A, STAT6, STING1, STK10, STK17A, STK17B, STK38, STK4, STMN3, STMP1, STOM, STRAP, STUB1, STX10, STXBP2, SUB1, SUCLG1, SUGT1, SUMF2, SUMO1, SUMO2, SUMO3, SUN2, SUPT16H, SUPT3H, SUPT4H1, SUPT5H, SURF1, SURF4, SUSD3, SVIP, SYF2, SYNC, SYNCRIP, SYNE1, SYNE2, SYNGR2, SYNRG, SYPL1, SYTL1, SZRD1, TADA3, TAF15, TAF1D, TAF7, TAF9, TAGAP, TAGLN2, TALDO1, TAOK3, TAP1, TAP2, TAPBP, TAX1BP1, TBC1D10C, TBCA, TBCB, TC2N, TCEA1, TCF25, TCF7, TCP1, TECR, TERF2IP, TES, TESPA1, TEX264, TGFB1, TGOLN2, THEM4, THEMIS, THOC2, THOC3, THOC7, THRAP3, THUMPD1, THYN1, TIAL1, TIMM13, TIMM17B, TIMP1, TINF2, TKT, TLE5, TLN1, TM9SF2, TMA7, TMBIM1, TMBIM4, TMBIM6, TMC6, TMC8, TMCO1, TMED10, TMED2, TMED4, TMED5, TMED9, TMEM106B, TMEM109, TMEM123, TMEM147, TMEM14B, TMEM14C, TMEM160, TMEM165, TMEM179B, TMEM204, TMEM208, TMEM219, TMEM230, TMEM243, TMEM248, TMEM256, TMEM258, TMEM35B, TMEM50A, TMEM59, TMEM87A, TMEM9B, TMF1, TMOD3, TMPO, TMSB10, TMSB4X, TMUB1, TMX4, TNFAIP3, TNFAIP8, TNFRSF14, TNFRSF4, TNFSF10, TNIK, TNIP1, TNRC6B, TOB1, TOMM20, TOMM22, TOMM5, TOMM6, TOMM7, TOP1, TOX4, TPI1, TPM3, TPM4, TPR, TPST2, TPT1, TRA2B, TRABD, TRABD2A, TRADD, TRAF3IP3, TRAM1, TRAPPC1, TRAPPC2L, TRAPPC3, TRAPPC5, TRAPPC6A, TRAT1, TRIM22, TRIR, TRMT112, TRPV2, TSC22D3, TSC22D4, TSEN54, TSNAX, TSPAN14, TSPAN32, TSPO, TSR2, TSSC4, TSTD1, TTC1, TTC3, TTC39C, TUBA1A, TUBA1B, TUBA4A, TUBB, TUFM, TUT4, TWF2, TXN, TXN2, TXNDC12, TXNIP, TXNL1, TXNL4A, U2AF2, U2SURP, UBA2, UBA3, UBA52, UBAC2, UBAP1, UBASH3A, UBB, UBC, UBE2A, UBE2B, UBE2D2, UBE2D3, UBE2E3, UBE2F, UBE2G2, UBE2I, UBE2J1, UBE2J2, UBE2L3, UBE2L6, UBE2N, UBE2V1, UBE2V2, UBE3A, UBL5, UBL7, UBLCP1, UBQLN1, UBQLN2, UBXN1, UBXN4, UCP2, UFC1, UFD1, UFL1, UFM1, UGP2, UHMK1, UPF2, UPF3A, UPP1, UQCR10, UQCR11, UQCRB, UQCRC1, UQCRC2, UQCRFS1, UQCRH, UQCRQ, URM1, USP15, USP16, USP3, USP34, UTRN, UXT, VAMP2, VAMP5, VAMP8, VAPA, VASP, VBP1, VCP, VDAC1, VDAC2, VDAC3, VEZF1, VIM, VKORC1, VMA22, VOPP1, VPS13C, VPS26C, VPS28, VPS29, VPS35, VPS36, VPS4A, VPS4B, VPS51, VSIR, WAPL, WAS, WASF2, WASHC1, WASHC3, WBP2, WDR1, WDR83OS, WIPF1, WSB1, WTAP, XAF1, XBP1, XPC, XRCC5, XRCC6, XRN1, XRN2, YBX1, YIPF3, YME1L1, YPEL3, YPEL5, YTHDC1, YTHDF2, YWHAB, YWHAE, YWHAQ, YWHAZ, YY1, ZAP70, ZBTB38, ZC3H15, ZC3HAV1, ZFAND1, ZFAND2B, ZFAND5, ZFP36, ZFP36L1, ZFP36L2, ZFR, ZMAT2, ZNF207, ZNF22, ZNF24, ZNF292, ZNF428, ZNF638, ZNF655, ZNF706, ZNF800, ZNFX1, ZNHIT1, ZNHIT3, ZRANB2, ZYX
